Paper: PMC7426525
Source: Rummagene, which extracts columns of genes from supplementary tables. Genes are given as human symbols even where the study used another organism, and not in the table's order.

Column: fonc-10-01289.nxml--DUB
Caption: the molecular features and signaling function of deubiquitylation in immune response and T-cell function (**Table 1**)  Deubiquitinases involved in immune response and T-cell regulationCYLDUSP4USP7USP8USP9XUSP10USP11USP15USP17USP18USP25USP47A20DUBAOtud7bOTULINBRCC3/ABROZranb1
Genes (15): OTULIN, USP25, USP7, CYLD, USP15, USP18, USP4, USP47, USP17L2, USP10, OTUD5, USP8, USP9X, TNFAIP3, USP11
